Paper: PMC13572764
Source: Rummagene, which extracts columns of genes from supplementary tables. Genes are given as human symbols even where the study used another organism, and not in the table's order.

Column: mmc1.docx-0-Abbreviations
Genes (27): ACAA1, ACADL, ACOX1, ACOX2, ACOX3, ACSBG2, ACSL1, ACSL3, ACSL5, ACSL6, AMPD3, APOA1, CPT1B, CPT2, FABP1, GDA, GK, HMGCS1, HMGCS2, ME1, NT5C1B, PCK1, PLIN1, PNP, SCP2, SLC27A4, XDH
